Paper: PMC7793627 (part 1 of 2)
Source: Rummagene, which extracts columns of genes from supplementary tables. Genes are given as human symbols even where the study used another organism, and not in the table's order.

Column: elife-60191-fig4-data3.xlsx-Sheet1-Feature_gene_name
Caption: to dTAG-47 treatment of unmodified Ramos cells (Figure 4—figure supplement 1D and E and **Figure 4—source data 3**)  Ramos untagged RNA-Seq significant changes
Genes (95): MROH9, ZNF638, MVK, TXNDC5, CD72, ITPKB, CIC, OGN, MID1IP1, BIK, TANK, MVD, VPS13A, TMEM161B, MT-ATP8, PLEKHH3, FMO2, MMAB, HMGCR, WDR19, LCORL, HBEGF, FADS2, KLHL6, NSDHL, P2RY14, PTPN6, MTHFR, STARD4, FAM117A, JAKMIP2, G2E3, FILIP1L, SCD, ANKRD36, LRCH4, ATM, SH2B3, CHAC1, RASSF6, ACAT2, CLCN6, IDI1, SESN2, RGS3, TOR4A, TRIB3, ACLY, FAM135A, DDIT4, SPN, BMP6, TMEM97, GPR52, ATF4, RRM2B, HSD17B7, STS, SLC2A6, LAX1, SC5D, FBXL4, ANGPT2, CD180, PTBP2, INSIG1, IKZF1, BCAR3, MSMO1, FASN, CLCN4, AARS1, SIT1, P2RY8, LDLR, PTAFR, HMGCS1, FDFT1, PCYT2, SLC38A2, LSS, ANGPTL1, DHCR7, TSC22D3, SPON2, CTSB, UGGT2, FDPS, GPR22, ECM2, FADS1, DHCR24, SQLE, PCK2, IL10RA

Column: elife-60191-fig5-data2.xlsx-Sheet1-Gene_Name
Caption: that 85% of these HCF-1N peaks are also bound by MYC (Figure 5D and **Figure 5—source data 2**)  Annotated intersect of ChIP-Seq peaks for host cell factor (HCF)–1N and MYC in Ramos cells
Genes (1524): POLE4, HNRNPA0, KIF22, STK25, ZFP28, NME1, FAM185A, POLR3B, ACAT2, GZF1, BAG4, UBE2K, ZNF251, TAF8, SIRAL2, MTIF3, TFDP1, APBA3, AP3B1, FOXP1, YWHAZ, PNO1, PDCD6IP, DNAJC5, CC2D1B, TMEM250, SLC39A10, EMSY, THAP5, UTP18, VPS13C, UBE2V1, INTS5, ANKRD26, PAIP2, RSAD1, HTD2, WDHD1, FIP1L1, UPF1, OARD1, ZNF217, CSNK1A1, CIAO1, PATL1, SNX1, WDR43, OAZ1, ZNF736, TRIM28, ARMC2, STXBP2, GLE1, HDAC3, YIPF5, TCTA, GMNN, SSC5D, HNRNPL, TCF4, RNF216, EID1, SPOP, CHMP2A, RUNDC1, RPIA, CTBP1, VDAC3, HSPD1, SLTM, AKAP8, NOB1, SFR1, MSH2, MRPS12, SF3B2, PUM1, MCCC1, AURKB, CAPN7, AGFG2, CHPF, ARF1, RAD23B, USO1, KCNC3, RSBN1, SINHCAF, UGGT2, TMX4, PARP6, METTL23, UNK, SRSF3, CNTLN, DCT, EMP3, SF3A2, HBS1L, LRP3, ZNF487, CABIN1, UROS, RPS29, DHRS13, SEC23IP, RPL26L1, HACD3, FAM167A, ESCO1, DDX6, EML4, ATG7, EIF5A, CHST5, ZNF607, PPP1R12B, FKBP2, SRPRB, TMEM219, ERCC6, HDAC2, WDR4, SLC35E3, NDUFB7, ARL3, FADD, TIMM8B, ACTR8, NAA16, CHTF8, HIRIP3, TDG, MLLT3, ZNF324B, PI4K2B, WDR5, CPLANE2, ELP6, NDUFA12, E2F6, RPL8, MAP2K7, GRIN1, CDC34, VCF2, CMC2, LHPP, KLF5, SNRPB2, PCGF6, GTF2H3, PSMA4, ZMYM1, NAMPT, GALNT18, RAPGEF6, PTBP3, NAA40, RRBP1, TPX2, IMMP2L, WAC, HAUS8, SIRT1, STAG1, TOMM20, POP4, INTS10, ZNF559, NAE1, SRC, P4HA1, CNOT4, DAG1, ATG16L2, XRCC2, GSK3B, ASCC1, HMGN2, FZR1, VPS51, SMIM11, TMEM154, IPO9, NR2C1, CYSRT1, PNOC, UBXN4, MIF, ENTPD6, ALDOA, MORF4L1, ARHGAP45, PIGF, PLK1, DGKQ, NFX1, CNOT1, CATSPERE, GPD1L, PARN, GPSM2, FAM133B, UBXN7, POLI, RAB18, MLST8, PHYKPL, KAZALD1, MARS2, NDUFV3, SPG7, MNT, LOC102724594, CNST, PTK2, SRI, SBDS, CEP170, FARSB, EIF3K, MLH3, EFCAB5, PRDX3, DYNC2I1, CAST, PPP1R7, DUS3L, PRMT9, GLDC, UBE2Q1, RBM14, NR1D2, CCDC146, TERF2IP, COX18, TRMT11, ZFP91, NRTN, FKBP1A, GOLGA4, ZBTB14, RPS6KB2, STARD10, CBX5, SLC35G1, COP1, MRTFB, DTD2, HRK, MAMSTR, CEP295, MEAF6, SPATS2, SCAF11, PTPN23, PGAM1, SUCO, AK3, UBE2T, C1orf159, SLC35B3, HTT, MCM9, CCDC97, SYMPK, ZFP69B, POMT1, CRKL, KDM4C, SUPT4H1, KHDRBS1, UTP20, ALKBH4, BABAM2, ACTN4, AVEN, HAUS5, CENPO, PGBD2, TRAPPC5, YARS2, ZSWIM9, SEC24D, BTBD7, ISCU, NSMCE3, FBXO9, EXOSC5, MATR3, BCL10, LUC7L2, CKS1B, IFT70A, RSPH3, ANAPC11, KCNK12, FARP2, NAGK, KDM3A, SRCIN1, EIF2S1, DHDDS, RBM19, HEATR5B, SART1, RAD18, CEP20, RNF19A, NAPG, CLPTM1L, HAPSTR1, TMEM50A, CHD9, NR5A2, LRP8, RNF24, TFEB, HS3ST6, CYB561D2, SPTBN4, NUP62, MYPOP, TMEM43, MAN1A1, RAB8A, PDXDC1, MSH6, TSACC, N4BP3, ZDHHC16, PTPA, PAGR1, TMEM143, ERI1, UXS1, ALDH16A1, SAFB, RNH1, ZNF263, XRCC6, CISD2, THOP1, PHF14, RPN1, SPAST, UCK1, DCAF6, MRNIP, HNRNPA1, ATG16L1, RBM4B, ADH5, MIB1, SERTAD3, SESN1, MRGBP, ZBTB25, SLC25A15, ZHX3, TOB2, MEF2A, PISD, FBXO21, HACL2, AKR7A2, PLA2G12A, TSLIG3A, ROCK1, ZDHHC12, GRHPR, ARSB, PABIR2, GOLGA1, IP6K1, CBX1, LRRC24, PMS1, DNAJA3, ATXN2L, CFAP418, KDM8, STX2, RAB6A, SLC60A2, UBE3C, STX12, CCDC93, ABHD10, QTRT1, SLC30A5, NMRK1, JUND, HYLS1, UIMC1, EXOSC2, PUM2, SMIM7, PPP6R1, LTBR, CISD1, CENPU, APOL3, VAMP1, UBE2N, DAGLB, SSB, TPD52, TASOR2, RPL14, GPR68, PURG, CASP2, HINT1, ATP6V1G1, TBCA, EXOSC10, CSAD, MCPH1, MRPL34, KCNH2, EXOC2, GALK1, SZRD1, USP36, APOLD1, ZBTB17, FSD1, KIFAP3, TSSC4, NEK4, BLOC1S5, NUP214, LIMA1, SUCLA2, TTLL12, TBC1D13, HPS4, HAX1, FBXO5, MSL2, PPP5C, ERICH1, DIPK2A, SRSF4, RRP1, ANKRD31, STK38, FAM222B, VCF1, DHX34, BSG, CYRIB, SIRT6, RELL2, APC, ZC3H14, SNRNP35, CAMSAP1, AKAP1, SNRK, PPFIA3, IQCC, SLC12A6, PACC1, KDM2A, MAST2, SAYSD1, RNF8, CLN5, CCDC61, DNAJB2, PGP, PARD6B, TMX1, ICMT, SWI5, MED4, SLC16A1, NBPF1, STAP2, CBFB, SAMHD1, MESD, PCGF1, DNAJC25, CANT1, ZNF747, ACTR6, MIS18A, DDRGK1, CD320, UNG, CRTC1, COMMD8, SRR, BIRC6, MEX3B, GABPB1, PGM2L1, MRPL17, ZNF215, CXXC1, CFAP410, EXOG, HNRNPD, HILPDA, NR1D1, PREB, RABGAP1, ZNF692, GAPVD1, ARHGAP35, LTO1, DDX39A, C1orf53, IRF2BPL, BLTP2, DLD, TNIP1, KCTD13, OPA1, SNU13, VAT1, DSTN, ARF4, PAPSS1, CCSER2, ADGRB2, ARPC5, CCDC18, HSP90AA1, RANBP3, SLC67A2, MSRA, MRPS33, NEIL2, CXCR4, SRSF1, AP1M1, TARBP1, PIAS4, OMA1, XRCC5, ZMAT3, LSM14A, YIPF2, THAP11, OCEL1, RBM7, PTTG1IP, DHX15, IQCE, SENP2, DYRK1B, CCDC12, RALGDS, GTF2A1, LRCH3, CCDC107, E2F8, RBAK-RBAKDN, ZNF420, FAM220A, MBD3, DHX9, MYOZ3, SYCE1, LRPAP1, COQ10B, SEC22C, ZNF497, DAZAP1, ZSCAN32, LYPLA1, SCAPER, FBXL5, EVI5, EZH1, NFXL1, HNRNPUL2, PHACTR4, BLOC1S4, MCRIP1, CCT5, NDUFA11, GATAD2A, INSIG1, CNIH1, PIGH, VAPB, KCNIP2, CHLSN, DIDO1, DDX10, MGA, ANGEL2, KRI1, SFI1, SYPL1, XPO5, FLYWCH2, MKRN1, ZBTB2, TMEM120B, PNMA8B, ZNF554, MYH10, GRB2, KIF2A, ABCG1, MRPS18A, IPO11, CS, MRPS25, DPY30, RAB10, GRB7, ATP5PO, GPR146, UBE4B, CGGBP1, NXF1, PPAN-P2RY11, DCAF8, VAPA, ZNF414, FASTKD1, FGF9, CTU1, SIN3B, NT5C, SYCE2, VDAC2, NIBAN3, PPP1R3E, PCIF1, MIEF1, UVSSA, CZIB, ING1, PAQR8, SLCO4A1, KLF13, ATAD3B, ATP13A1, C10orf88, PEX1, NT5C3A, SH3BGR, WRNIP1, ERGIC3, DPY19L2, USP10, CCDC86, KANSL1L, TBK1, MRPL40, FSAF1, TMED3, PHF3, SMYD4, VCPIP1, ARSK, RBBP7, GPR137, HASPIN, HNRNPH1, ACD, PUSL1, MYBL2, TZMP1, NUP50, SEH1L, CRB1, ASNSD1, ZNF524, SUFU, WWOX, DGCR2, SBF2, PPA1, SMARCB1, PEX10, WDR44, FYTTD1, RALGAPB, RABGGTA, GOLGA8B, SRRM1, PLA2G1B, STXBP1, HCRT, RNF32, EEF1AKMT1, ZNF484, DEDD2, CREB3L1, GVQW3, TUBB4B, ZNF71, PPP6C, RSRC1, SLX4, BRK1, SRPK1, DYNC1H1, PTBP1, OTULIN, COLGALT1, PKMYT1, TSEN2, RPL19, AP2M1, FANCA, POU2F1, PIP5K1A, RNF149, FGFBP3, RABIF, TDP1, SNRPG, SETD4, SREBF1, GFOD2, AP1S1, TXLNA, INTS13, RBM12B, SMIM14, EPB41, CDC5L, ZFYVE19, ZNF638, CBY3, FNTA, PPTC7, PNN, GTF3A, ZNF14, SMARCA4, IDE, ARMC7, DONSON, SRRT, NCAPD3, PSPC1, PSMF1, PCMTD2, LRIF1, TRMT112, HDLBP, CYCS, WDFY2, MIB2, TOP6BL, NOL7, TUBGCP4, MORN3, D2HGDH, SPECC1L, MRPS18C, DTNBP1, SLC25A33, RSRP1, ANKHD1, RPS27A, CUTC, TMEM109, FIGNL1, HSPA9, MTHFD1, MIGA2, ZNF576, ARPC1A, TRAPPC12, CDK2AP2, MELK, HM13, LIN7B, MORC3, NIPA2, ZNF248, TRIM8, CORO6, TRMT2A, MCMBP, RAB1B, RELT, SMAP1, NF1, TELO2, HRAS, THOC3, TMEM63A, BLTP1, VPS26C, CNPPD1, TBC1D5, MFSD11, ZNF444, COX7A2L, PAM16, CENPS, RSL1D1, ANKRD37, DCTN6, SOS1, CTCF, POLR2H, NAPB, ZP3, TENT4A, ARRDC3, TUBA1B, UQCC2, HERC4, AFG3L2, DDIT3, BRME1, AMACR, PUS3, ARMC6, INO80C, UQCRFS1, PLEKHB2, PGLS, NAT9, SPC24, HNRNPU, FLYWCH1, RPS16, TMEM175, PTPN4, PRDM4, EID2, SOCS1, TRMT61B, MBD2, ZC3H15, CCNL1, RABGGTB, MYL5, PFKFB4, NUFIP1, WWP1, GTPBP10, TBC1D10B, TM2D3, NELFB, ZNF2, GIT1, DPYSL2, ZC3H8, ALG6, NDEL1, MRPL14, PSMC4, TAF1B, MEGF8, AXDND1, ENPP4, TUBD1, SLC25A3, SNRNP70, SDHB, CDT1, ATXN7L3, PALB2, URI1, TXNDC9, RBX1, SIX5, XPA, SEC61A2, CKLF-CMTM1, CLOCK, EIF4G1, MTCH2, CPSF7, PUDP, TMED4, CELSR3, UBN2, DALRD3, MBD4, MRPL32, SPTLC1, POLRMT, C5orf24, CHMP7, DOLPP1, ABRAXAS1, ELF1, TMEM14A, SARAF, PRIM1, RPLP1, C9orf40, AATF, RBBP8, FAM234B, CNTROB, RPP30, MPHOSPH9, POLR3H, MEPCE, FXN, CTPS1, ZNF33B, AHCTF1, EBAG9, KCTD7, TMEM141, DFFB, TRMT2B, MAD2L1, TOMM7, ETFDH, STOML1, GEMIN2, NAA38, STX17, SLC25A11, SGTA, EMC6, KLHL22, COQ2, GOPC, CTXN1, TMEM53, SMAP2, RFX1, MTFMT, RBMX, ING2, MKNK2, UPF2, UQCC1, ST6GALNAC4, AKIRIN2, HNRNPM, MAST3, SPRYD7, C2CD3, CDC7, SELENOT, ARMC5, AKTIP, PROC, ZNF428, PPM1D, ZBTB21, IMMT, DIP2A, PHF12, ATP6V1F, CIPC, ZNRF2, POLR2J2, SELENOI, ZNF546, ACSBG2, FBXO46, YEATS4, SHMT2, RCBTB2, PSENEN, TBCB, GNGT2, ATP6V0E2, SPEN, ANKRD7, EIF4E2, BBS2, TMEM116, QTGAL, ELOF1, UHRF1, TMX3, AUH, ZNF800, LRRC45, EIF4E, DAAM1, PCCB, CNOT9, TRMO, GXYLT1, POLA2, DEMA1, TRAM1, MMS19, SERTAD1, TXN2, TCF25, PIK3CD, ZNF875, HLCS, ZNF547, LSS, PDCL3, EIF1, ATP6V1C1, USP28, HEXIM1, ABCA5, NUDT7, SRL, ATAD3A, MKNK1, KEAP1, LSM14B, TOR1AIP1, GPBP1, EIF2S2, SPATA4, ACOT13, YY1AP1, ZNF821, ITGA1, HINFP, SRD5A1, ARFGAP3, UNC45A, GRK5, SPATA1, GDF5, WARS2, TDRD7, UQCC5, C18orf54, MESP1, UBE4A, GNPNAT1, ABCD3, CNPY4, WIPF2, CCNI, SEC14L1, HNRNPH3, GPATCH8, NPLOC4, DLGAP4, SIAH2, AFF1, AIP, ALKBH5, MTG1, NARF, ENDOG, SAP30, SEC16A, ADI1, APLF, MLX, NAA25, MRPL36, PDRG1, EID2B, PNRC1, TIMM9, ERLIN1, FBXW5, KIF11, HP1BP3, PER1, LUC7L, KLHL27, FAABTP, RWDD1, TBC1D24, E2F1, ZNF567, DNAJB1, SLC2A11, LRRC58, ASXL2, SEPSECS, LSM4, TRPM7, FBRS, AARSD1, NDUFA8, ACP1, ADAM10, ATP5F1D, LSM7, RECQL4, FMC1, CDC42SE2, DNMT1, CSTF1, OAZ2, ABHD5, SELENOM, YJU2B, TMEM209, RHEBL1, NPM2, IDH3A, CROCC, PRKDC, CHMP3, FIS1, NELFCD, DSN1, RBM17, GRSF1, GFPT1, PPIF, ANKRD13D, ZCCHC7, CFDP1, NDUFAF5, FHIP1B, AASDHPPT, TXNL1, MCOLN1, ZNF565, SCO2, VGF, PDCD5, UQCR11, TAOK2, STMN3, RIOK2, CEBPZOS, NKTR, CLN8, SPATA2L, STPG2, FASN, PTPN2, GNPDA2, AP5S1, PPP2CA, ZBTB4, CEP19, IFNAR1, FAM120B, MCRS1, TMEM170A, SGCA, TMED9, RNF123, RWDD2B, EIF3E, CDK11A, FNBP4, ZNF652, KCNN1, APBB2, POLR1A, DTL, FBXO42, C19orf84, PIGV, SRSF11, MOB4, SPPL3, TMEM123, PAX5, PLK4, LRBA, ATP6V0D1, RPS13, MORN1, METTL15, ZNF608, ZNF500, FBXO15, PHC3, IBA57, COX5B, TIPARP, KIAA0513, ZNF653, ARHGEF18, C1orf35, SMYD3, SLK, U2AF2, LDHA, SPINT2, SPAG8, COPB2, ZDHHC11B, RPL36, LYPLAL1, LRFN3, CUL4A, OSBPL3, BCCIP, MBD1, SSNA1, SHOX2, POLD1, RAVER1, ACAD9, MAP2K2, ZNF12, SIRT5, DCUN1D2, PARK7, HAUS3, UTP23, SAPCD2, KIF3A, NEIL3, DNA2, NUDCD2, PI4K2A, CDKL3, SIRT7, STK32C, PLEKHA8, XPO7, BTF3, PATZ1, CCDC124, LOC728743, GTF2F1, COX6A1, ZNF589, NUDT15, NPRL3, TMEM14B, MRS2, RAB14, DICER1, TGDS, ZNF551, PCNA, VHL, CAPZA2, BORCS7, POP7, C15orf40, SMARCC1, ZNF281, ZKSCAN2, GEN1, OCIAD1, HDHD2, HSD17B4, TCAIM, ATPAF1, RAB1A, PIM3, NAP1L1, PAICS, TMEM41B, GPAT4, ZNF583, GLRX3, GAA, PGRMC2, ANP32E, DDX42, JUNB, DPF2, MINK1, SSH1, TTLL5, RNF19B, ZNF33A, FAM111B, C1GALT1C1, FAM219B, HOXC5, GNB1L, MRFAP1, SIL1, C2orf15, ZNF552, ZFAND3, SAE1, PDCD2L, TSPAN3, EPS15L1, GYG1, GINM1, PFN1, SLC27A5, KLHL7, FITM2, FOXK2, ING5, ZNF787, ZC3H18, RCAN3, PLS1, WIPI2, UBE3D, TRIT1, HSPA8, SPDL1, CMAS, PACSIN1, ZNHIT2, ALAS1, SYS1, FBXL8, RBBP4, CCNT2, TPM1, SLC25A10, METTL22, OS9, WDR18, CLK3, DENND3, LYSMD3, ZCWPW1, TOP1, SLC35D1, RPP38, ABCA7, ABCB10, TRNAU1AP, PTS, TIGD6, CARNMT1, COG2, HDIP1, RTN3, CNBP, MMAA, DGKH, MRPL49, MED26, KDM6B, STARD3, LASP1, SNX12, SHPRH, HSPA14, PCNX3, TMEM115, TRAPPC3, PPP3R1, CASK, UBE2H, ABCF3, NDUFAF4, ZNF8, NANP, TRAPPC9, PER2, EIF5B, ANGPTL6, PWP1, TMED5, TTC7B, ZFR, ACSL1, CATSPERD, TRIM37, COIL, TMEM70, STXBP5, EEF1G, FNBP1, CNNM3, AFG2B, TBC1D14, HEATR3, DNAJB6, GNPTAB, AIMP2, RNF145, RTKN2, BICDL1, NRBP1, TIMM13, ADPGK, CHD7, RETREG3, TMEM237, KIF27, TRAPPC6A, MRM1, C1orf74, GLO1, MYCBP2, ATP5MC2, MBD6, MAP2, RALBP1, GATD3, PRPF39, ZNF329, ZMYM4, VMAC, RAB35, BANP, TMEM106B, RELA, MAVS, VPS13A, GPBP1L1, CHTOP, SUMO3, MSL1, TUBG2, SVBP, EEF2, NPM1, DCAF12, TPCN2, PITHD1, UBA52, NCOA5, ZBED11, ARL16, HEMK2, PXMP4, C1orf50, SLC39A6, RAB3GAP2, FAM161A, NANOS2, ARLN, EMC10, SEC24C, SSH2, ORC6, RNF168, CDC42, TFG, TRIM23, SPTY2D1, MUC20, FBXO31, BTD, ANAPC1, NCBP2, IFT25, CIC, CHMP1B, ARL6IP4, BNIP3, DNAJC9, PPCS, CKS2, CACYBP, SUMF2, SDHA, PTMA, PSTK, CACNA1C, TMEM52, SELENOW, RAD23A, TECR, PCLO, ARPC2, SNX14, CIRBP, POLR2A, LPXN, WDR5B, EAPP, CEP72, SMAD4, CXorf38, EIF2AK1, TMEM129, CEP63, TEX264, MPHOSPH6, ATP5MJ, DAD1, GMCL1, PHF20, INSIG2, AP2B1, DNAJA1, TMEM170B, KRTCAP2, INTS11, IP6K2, RNF38, RAD52, ZNF287, PIF1, FOXK1, POFUT4, CAPNS1, FUT8, PINK1, IZUMO4, ERCC1, N4BP1, CREM, PARP4, MYO9A, JMJD4, PPP2R5C, TPRA1, BCLAF1, PABIR1, IRF3, TAF12, GAREM1, GPI, PPP1CB, NDUFS6, DBN1, ZNF664-RFLNA, TBCCD1, MXD3, MRPL54, CIAO3, PLVAP, MAPKAP1, ESRRA, SMG9, INTS2, RCC1, AP1G2, MRPL24

Column: elife-60191-fig5-data1.xlsx-Sheet1-Gene_Name
Caption: the amino-terminus of HCF-1 (Machida et al., 2009), and identified ~1900 peaks for HCF-1N (**Figure 5—source data 1**)  Ramos host cell factor (HCF)–1N annotated ChIP-Seq peaks
Genes (1671): ZBTB14, ZKSCAN2, MFSD11, DENND3, SLX4, C19orf84, TXNDC9, SCAPER, IFNAR1, GALNT18, DTYMK, EID1, ARL3, NAPG, ASCC1, PSENEN, LIG4, SIRT5, SLC27A5, FOXK2, E2F6, COG6, PINK1, GTF2F1, SAFB2, CBFB, FKBP2, POP7, SPOP, LYPLAL1, CISD1, SLC16A1, AURKB, TPM1, TRIT1, FYTTD1, CEP63, ACSL1, UBXN7, RNF167, CCNI, TIGD1, DDRGK1, ABHD5, SPRTN, NELFB, MTIF3, TEF, TOMM7, TMEM154, WDR4, GALK1, EIF3K, PHF20, ANAPC2, SELENOM, GXYLT1, PRDM14, TEX264, NR1D2, NSMCE3, HYLS1, CHST5, ANGPTL6, SLK, SLC35B3, OSBPL3, PIGF, DNMT1, ARPC5, TRMO, MAP2K2, OAT, P4HA1, FBXO46, C1orf53, SNCG, ZMYM4, ACD, CNTLN, ERCC6, GABPB1, RPL14, SCAF11, TBCA, LRRC45, LRRC58, ZNF281, ZNF717, WDR18, DGKQ, MTHFD1, RBM14, AATF, STIM2, STPG2, PEX10, RAB33B, SSH1, MBD2, BCL10, MCMBP, HTT, POLE4, NELFCD, GATM, IDE, PGM2L1, SMIM7, SEC23IP, TRMT2A, LHPP, ATP5F1D, CCDC167, RBM4B, APLF, PSMA4, ZSWIM8, JUNB, RAD21, NOB1, ZC3H14, RNH1, USP10, PAICS, ZNF653, PFKFB4, ZBTB4, FHIP1B, ZNF12, HRK, TSSC4, TOP1, LSM4, HSPA14, CDC42, CCT5, TCF25, CPLANE2, CKLF, OGA, ARMC2, PURG, DHX9, SLC12A6, KIF3A, NKTR, GATAD2A, UBA52, GFPT1, SMIM11, NRTN, PPP3R1, EPB41, RPL19, POLR2J2, FAM133B, LRIF1, TIPARP, ARSK, SEC16A, MRPL24, ACTR2, PGLS, TIMM9, RBBP7, PDCD5, GVQW3, FARSB, HEMK2, GTF2A1, CHTOP, PWP1, SPINT2, CRKL, OCIAD1, BLTP1, RELA, PGAM1, RALGAPB, KDM6B, CNNM3, RECQL4, RBM19, RBAK, C1orf159, COQ2, RABGGTA, EXOSC5, SLC35E3, FOXK1, PACC1, MRPS18C, RELT, MCCC1, CNOT11, SH3BGR, PPTC7, CHTF8, PDXDC1, CREM, BSG, PTPA, ZNF554, MORN1, POLR2H, E2F1, SACK1A, PAPOLA, DIPK2A, MRPL54, MSH6, PPP1CB, TRAPPC9, IZUMO4, CENPS-CORT, EIF3E, DCT, THOP1, PAQR8, YIPF2, TTC7B, ABCA7, EBAG9, SPATA2L, PXMP4, ZNF701, SNX12, INTS5, RPP38, GYG1, NMRK1, FBXO5, RPS29, N4BP1, MCRIP1, DCTN6, CCDC12, CAST, ZNF608, SYS1, CSTF1, PPP2R5C, SVBP, ERLIN1, SNRK, COLGALT1, ELOF1, NUDT7, HDHD3, DNAJB1, C1orf50, FASN, TMEM106B, GPBP1, MRNIP, RPS13, CBY3, CLK3, SBDS, C22orf23, SSC5D, ESRRA, TBK1, GAA, TMX3, GOLGA8B, MED4, PI4K2B, TRAM1, MPHOSPH6, CRB1, ROCK1, ABCB10, PSTK, SPATA4, CC2D1B, TRNAU1AP, CD274, LSM1, SNU13, DNAJB6, MRPL17, RBM12B, SGTA, MAP2, SAMHD1, COG2, MORN3, RNF168, DCUN1D2, MCRS1, GINM1, MMS19, BABAM2, FAABTP, DNAJC14, PATZ1, HACL2, LYSMD3, CKS1B, C15orf40, BNIP3, ATAD3B, OMA1, EXOC2, POLR2A, DNAJA1, TAF8, MRPL34, LSS, TMEM109, PFDN1, RBMX, PPFIA3, ZNF484, EHD1, STXBP5, MIEF1, ZNF787, CDC34, D2HGDH, AKIRIN2, RAB14, EMC10, CHLSN, STMN3, ITGA1, SERTAD3, STK25, CTU1, ZNF487, HRAS, MARCHF9, DNAAF9, SEH1L, CTPS1, RNF8, TCAIM, SRSF1, PGBD2, VMAC, CCDC87, EIF2B1, IQCE, FKBP1A, ARRDC3, DDX10, SRRT, LSM12, SRPRB, ASXL2, JMJD4, ZBTB25, ZSWIM9, FBXO15, GABRB2, ERICH1, WDR12, PRDX5, HDIP1, GBF1, FBXO9, GAK, AIMP2, ZNF33A, TBC1D24, ZDHHC16, FOSB, PLEKHJ1, XPO5, SMAP2, PPIF, OTULIN, STARD3, RPL8, CFAP52, VGF, SNRPB2, ABRAXAS1, SOS1, HBS1L, NUP214, MAMSTR, TRIM23, POLI, PNMA8B, NEIL3, TMEM116, PPME1, KLF13, TMEM182, SAPCD2, TMEM53, RAB10, POU2F1, HM13, AGFG2, MGA, U2AF2, TRAPPC5, COX18, CMC2, ZNF287, PLK1, PHF23, OARD1, RAVER1, TMEM141, LRPAP1, GNPDA2, FAM167A, PARD6B, SRC, GPR19, ATPAF1, RAD18, HEXIM1, FAM161A, EAPP, TPRA1, PCLO, CWC27, FAM234B, TFEB, COX17, RAB3GAP2, CCDC97, RAB23, STXBP1, ST6GALNAC4, TCF4, PKD2L2, MRGBP, PIP5K1A, TRADD, TBCB, MOK, NAPB, TPCN2, NUDT15, SEC24D, POLR3H, AKR7A2, WDR43, STAG1, CCNG2, MIS18A, TOMM20, CAPNS1, DSTN, MARS2, MLST8, LRBA, CENPI, TNIP1, ZC3H8, AKTIP, TBC1D14, EIF4E, NUDCD2, TFDP1, KIF22, TAF1B, ZNF875, MIGA2, UQCC1, PTBP3, ACSBG2, ZDHHC11B, MBD1, GRSF1, DNAJC5, SUFU, EIF5A, TMEM52, CHMP2B, DAZAP1, PUM1, NICOL1, RNF123, PLEKHA8, TMEM208, HAUS8, NR1D1, TENT4A, DNA2, ZNF546, C10orf88, TBC1D10B, MRPL49, COQ10B, EIF5B, CABIN1, MORF4L1, VAMP1, CIPC, ADAM10, TRMT11, PSMF1, ZBTB21, ACAD9, DCP2, SRSF3, DALRD3, DAAM1, TMEM209, SART1, SEPSECS, ERI1, AUH, SRD5A1, PLA2G12A, GTF3A, APOL3, CCDC93, TBC1D5, LRRC24, STX2, NEK4, APBB2, MBD3, HNRNPM, PCNA, UNK, SLC35G1, ZNF800, RALGDS, SNRPG, SMYD3, CCDC86, NAE1, HSPD1, CEP72, TIMM8B, C5orf24, PIF1, MCOLN1, DCAF8, SELENOT, NLRC5, DHRS13, UNC45A, RBX1, TRPM7, SERTAD1, ERGIC3, CELSR3, CXCR4, COX7A2L, TIGD6, CDAN1, PKMYT1, PITHD1, CPSF7, CACNA1C, RETREG3, VDAC2, IP6K2, PROC, KIF4A, NRBP1, RHEBL1, ANAPC11, SAP30, PARP6, RSAD1, GPR68, BANP, PPP1R3E, CXXC1, SEC24C, STX17, PABIR2, CRTC1, UBE3C, KIF27, PARP4, DTD2, UBN2, TAOK2, VPS13C, UTP20, AKAP1, PPM1D, FSAF1, GFOD2, NDUFAF5, CUTC, UBE4A, RNF149, TRIM28, CBX1, PUDP, PER1, TXNL1, KCNN1, PHF14, ZNF215, STK38, NUP62, DUS3L, ZBTB2, GLRX3, PATL1, ZNF747, SUPT4H1, HASPIN, DDIT3, OS9, NDUFA8, GDF5, TSPAN3, OAZ2, KDM4C, PPP2R5D, NXF1, CCDC146, MYO9A, METTL22, ZNF428, DDX6, ZNF8, PISD, ASDURF, ARMC7, GRB7, MKNK1, NPM1, CHMP1B, EPS15L1, CHD7, ATP5MJ, ZNF540, MOCS2, SLTM, EIF2AK1, INSIG1, TMED3, VAPA, CENPU, KLHL7, GLE1, TARBP1, NFX1, HPS4, FAM219B, ESCO1, C9orf40, UTP23, PDIA4, PAPSS1, PLSCR1, SIRAL2, KCNIP2, CROCC, SBNO1, NANP, UQCC2, MLX, KRI1, GOPC, USP28, MRPL40, CKS2, PPCS, DAG1, SNURF, USF1, APOLD1, MPHOSPH9, C11orf71, HSD17B4, PTBP1, XPO7, C1GALT1C1, RPS6KB2, PRKDC, CMAS, HLCS, RAB35, VPS26C, RSPH3, AK3, MSL2, RRBP1, MTG1, UTP18, ZC3H18, MRPS12, SIRT7, ACTR8, CDC42SE2, TMEM143, ACTR6, POLR3B, DSN1, NIPA2, EVI5, HNRNPUL2, MYBL2, EMC6, CLN5, CBR4, CCDC107, CEP170, TECR, ARPC1A, DPY19L2, VDAC3, LDHA, SMYD4, CLPTM1L, ZNF329, PTS, SENP2, UQCRB, CASK, TXN2, AHCTF1, PSMC4, ENDOG, ADPGK, PGRMC2, DPY30, ARLN, PREB, TRAPPC3, UBE3D, RANBP3, DGKH, EIF2S1, SFR1, WWP1, SPC24, MCPH1, LUC7L, LOC728743, ALDOA, SIRT1, FOXP1, CYSRT1, AFF1, DPF2, SMARCB1, SEC61A2, LRFN3, MRPS25, USO1, CARNMT1, LSM14B, SUCLA2, OAZ1, RSRC1, CBY1, UBE2N, SUCO, LOC102724594, DYNC2I1, SEC22C, SRSF4, GAPVD1, PHF12, FITM2, COMMD8, MTFMT, DONSON, GPAT4, SELENOW, CCDC61, SORL1, CZIB, CIRBP, SWI5, TSACC, FKBP8, PCCB, QTRT1, CC2D1A, BCLAF1, ABCA5, ABCF3, AP5S1, TM2D3, SPECC1L, PER2, UBE4B, TRAPPC6A, WDR5, TPGS1, MRPL32, WARS2, SDHB, ABHD10, DIP2A, ING1, TCTA, AP2B1, ZNF699, BRK1, ZFP69B, ATP6V1F, ALKBH5, VAPB, PHC3, UPF1, EZH1, ORMDL1, KHDRBS1, PCGF1, EXOSC10, MORC3, DEDD2, TMEM250, DNAJA3, FBXL5, SLC60A2, MAVS, AARSD1, PNRC1, UVSSA, RABGGTB, EID2B, LYPLA1, MLLT3, MRPS18A, ZNF414, SMAD4, FBXO21, NDUFS6, INSIG2, SYPL1, ZNF583, HAPSTR1, FBXW5, WIPF2, DICER1, FADD, GNB1L, PIM3, COIL, TMEM63A, CIAO3, AP2S1, FLRT1, TGIF1, PTPN4, FIGNL1, ANKRD37, GRHPR, SIX5, ZNF552, MESP1, GPBP1L1, HBB, GIT1, RAPGEF6, ATP5ME, CS, IBA57, ZNF582, OCEL1, YARS2, TMX4, IDH3A, ZHX3, SHOX2, CCNL1, UIMC1, INTS10, SLC35D1, WRNIP1, TXLNA, ATAD3A, PHF3, METTL15, AFG3L2, HDHD2, SPAST, PNO1, CFDP1, FAM220A, SLC25A10, RPS27A, MELK, OPA1, INTS2, SOCS1, POLR2J, HNRNPL, ANKRD26, MEF2A, SMARCC1, ZNF579, CIAO1, DLD, TOP6BL, ARPC2, ZNF263, GPI, STAP2, POLR2J3, DHX34, TSLIG3A, CFAP410, TMEM43, DHDDS, NR2C1, EEF1AKMT1, ARF4, CBX5, LINS1, UNG, BICDL1, COP1, EXOG, RNF145, SYCE2, ZNF500, APC, HNRNPH1, POFUT4, ZNF3, POMT1, NT5C3A, ADH5, PIK3CD, FAM185A, RTKN2, SSB, ARF1, CAPZA2, GNPNAT1, ATP5PO, VPS13A, GEMIN2, WDR44, LRCH3, CHMP7, SNX1, GLDC, NAA16, HDAC3, MESD, MRM1, HERC4, PCNX3, DYNLT2B, CHPF, TIMM13, NDUFB7, CSNK1A1, WAC, CEP20, SDHA, RBBP4, FBRS, SGCA, HNRNPH3, ABCG1, ATP13A1, SOCS4, SRI, TRAPPC2B, BTBD7, CLN8, MKRN1, BTRC, INTS13, KCTD13, ZFP28, TMEM254, ATG7, AMACR, KIF11, FIS1, KCNK12, BTD, MUC20, AP2M1, SLC25A3, SRPK1, GRIN1, VCF1, LRP3, GLO1, BTF3, SUMO3, VPS51, MSRA, DHX15, EMP3, GPD1L, RFX1, UBE2H, PTMA, PLA2G4C, WDR5B, TMEM41B, SPATS2, PLK4, STK32C, TDP1, CDC20, SRR, TDP2, EIF1, PPP5C, UBXN4, NF1, VPS26B, STARD10, NDUFV3, SSH2, ACTN4, HEATR3, COX5B, TMEM237, TMBIM6, ZNF14, CSAD, AVEN, CDC7, RAB8A, CACYBP, MED26, DAGLB, XPA, TMEM14A, SYMPK, PLEKHB2, TOB2, ANGEL2, PI4K2A, GPATCH8, TBC1D7, SRL, LTO1, PARK7, POLD1, ATG16L2, CNOT1, POLN, IRF3, BIRC6, SAMTOR, NBPF1, ZNF2, TMEM70, PIGV, MYH10, NAT9, SPTY2D1, LASP1, ACAT2, CORO6, IL16, RSRP1, RAD23A, SPG7, MAPK6, PPP6R1, DDX42, XRCC2, CEP295, TUBB4B, C18orf54, ENDOV, C3orf38, TNK2, RRP1, SPRYD7, ZNF497, SRRM1, VAT1, RNF38, PSPC1, EMSY, HSPA8, CUL4A, SIRT6, MBD4, ATXN2L, PTK2, RTCA, TFG, MEAF6, TBC1D13, IFT80, RWDD2B, ZNF551, GCHFR, IQCC, CNPPD1, SREBF1, CTCF, POLA2, CHMP3, DNAJB9, GPATCH11, SDCBP, CDT1, NCBP2, CFAP53, GZF1, HNRNPU, HMGN1, VHL, PPP6C, ALG6, GPR146, DOLPP1, DNAJB2, FGF9, ZFAND3, FGFBP3, RAB1A, ISCU, EEF2, NME1, ZP3, UQCC5, YIPF5, ZNF71, TMEM115, HINFP, CHMP2A, RAB6A, GAREM1, CAMSAP1, XRCC1, ANKHD1, ZNF217, PDCD2L, NARF, ETFDH, KCNH2, TAF12, TUBD1, FNBP1, PNOC, SAE1, MEGF8, URI1, ZNF559, C2orf15, STX12, ASB8, CCDC124, SMARCA4, CENPO, AKAP8, ZNF692, RPS16, MMAA, HSP90AA1, GPSM2, RABGAP1, ATXN7L3, CNPY4, SYF2, BLOC1S5, PPAN-P2RY11, HAX1, CENPK, ABCD3, VRK3, MRPS33, IPO11, TSEN2, NFU1, USP36, PNN, PGP, CNTROB, STXBP2, CYCS, FXR2, SLC25A15, GTF3C1, POP4, DYRK1B, MYPOP, E2F8, HACD3, MYOZ3, SMIM14, GEN1, MAD2L1, FBXO31, TPX2, BLTP2, ARHGAP45, SFI1, NPM2, CD320, NAGK, RELL2, PTPN2, SBF2, PFN1, BBS2, PRMT9, ZWINT, NAMPT, SPTLC1, ZNF664, NAP1L1, SELENOI, FANCA, PHACTR4, HOXC5, DNAJC25, PLS1, TMX1, OSER1, TERF2IP, NIBAN3, CCDC89, SRCIN1, TIA1, GDPD1, PPP1R12B, IMMP2L, SCNN1A, SPTBN4, CANT1, NT5C, SAYSD1, HINT1, SINHCAF, PPP2CA, VCF2, TGDS, CDK2AP2, PAGR1, CASP2, HCRT, RABIF, ADI1, SNRNP35, RPIA, MATR3, PHYKPL, TMEM9, PRELID3B, NBPF3, FASTKD1, BCAR1, TRMT2B, STOML1, FIP1L1, ABCA1, HDLBP, ARL6IP4, ZNF248, PIAS4, NDEL1, CNIH1, ZNF565, FBXO42, CEP19, RNF19B, JUND, ZSCAN32, INCENP, HAUS5, TELO2, RAD23B, XRCC5, LIMA1, GOLGA4, UROS, ZNF607, YJU2B, TMED9, COX6A1, HGS, FZR1, EID2, MTCH2, HSPA9, CNOT9, SIN3B, KLHL22, WDFY2, C1orf74, ZNHIT2, GSK3B, PRDM4, NAA40, C1orf35, FMC1, SH3YL1, RNF32, KNL1, UCK1, DTNBP1, ATP6V1G1, NUFIP1, CAPN7, CEBPZOS, AP1S1, MCM9, VCPIP1, RNF216, SNW1, MRPL14, PEG10, MXD3, THOC3, SHPRH, HMGN2, ZNF736, ATP5MC2, GRB2, PEX16, SNX14, CNOT4, UQCR11, TDRD7, PABIR1, FAM222B, PDCD6IP, PAX5, NANOS2, RAB18, MBD6, ARFGAP3, MAN1A1, SLC39A6, PUSL1, DDX39A, EXT2, IPO9, HDAC2, MPC2, MAST3, DHRS7B, TMEM120B, DTL, FLYWCH1, NEIL2, MRFAP1, RPP14, SRSF11, KCNC3, DISP2, CATSPERE, CDC5L, PDRG1, RBM17, TUBG2, MRS2, TRPV4, THAP11, IMMT, ENPP4, CEP57L1, CFAP36, BLOC1S2, FXN, CYB5D1, RNF19A, MRPL36, RBBP8, ANAPC1, NPRL3, PRDX3, UBE2T, SNAP23, ENTPD6, DNMT3A, QTGAL, TUBA1B, TMED5, WWOX, INO80C, NDUFA12, SLC25A33, PUS3, KIFAP3, TOR1AIP1, MAST2, RPP30, CREB3L1, RWDD1, CFAP418, NAA25, CXorf38, MSL1, TRIM8, COPB2, EED, PTPN23, YWHAZ, TBCCD1, GTSE1, MAJIN, ANKRD31, MMEL1, GMCL1, HIRIP3, RBMX2, MEX3B, C19orf67, N4BP3, MIB2, FNBP4, ZNF638, PCGF6, RFXANK, HP1BP3, ARMC5, ZNF589, TUBGCP4, BLOC1S4, ATXN7L3B, UBE2Q1, KDM2A, RALBP1, GMNN, TDG, SARAF, CHORDC1, MEIG1, CDS2, PLVAP, ANKRD13D, LHX2, MLH3, RPL26L1, APBA3, ALDH16A1, TZMP1, DIDO1, ZBTB43, NDUFA11, DEMA1, RAD52, GATD3, GOLGA1, LSM14A, CIC, CHD9, DNAJC9, TRIM37, BRD10, HS3ST6, TMEM129, HNRNPD, MINK1, SPEN, KDM3A, ZNF576, ORC6, TMEM14B, MRTFB, ADGRB2, CYRIB, GRK5, ANKRD7, SMAP1, PCIF1, NUP50, COQ3, PRMT2, DFFB, ICMT, ZMYM1, AP1G2, CTBP1, RPL36, ZNF324B, PLA2G1B, LUC7L2, TPD52, ZFYVE19, ZMAT3, SETD4, SNRNP70, UHRF1, RSBN1, TTLL12, ZNRF2, SLC30A5, IRF2BPL, NOL7, NPRL2, RCC1, GET1, UQCR10, DAD1, EIF2S2, FAM111B, RTN3, KIF2A, KCTD7, SYCE1, KIAA0513, GNGT2, ZNF524, PASK, ZNF251, RUNDC1, ATP6V1C1, NDUFAF4, WIPI2, KDM8, XRCC6, ULK1, GPR137, RCBTB2, ZNF567, PRR7, KLHL27, ARMC6, PAIP2, AKT2, SPATA1, ZNF33B, SMG9, NCOA5, TRMT61B, PTTG1IP, EEF1G, ATP6V0D1, RNF24, TMEM170B, RCAN3, CLOCK, AXDND1, MSH2, FARP2, TNKS2, CDKL3, UPF2, AP1M1, TTC32, EIF4G1, UQCRFS1, MOB4, TASOR2, KRTCAP2, DCTN5, SLC3A2, IFT25, YY1AP1, ZNF444, RPN1, TMEM219, BCAT1, FAM120B, PUM2, ALKBH4, CCNT2, AP3B1, RAB1B, LPXN, FUT8, TRAPPC12, SPPL2B, LRP8, POLR1A, SLCO4A1, SIAH2, TMED4, ZRSR2, RPLP1, ZNF420, SZRD1, SUMF2, DLGAP4, NR5A2, PDCL3, EXOSC2, TSPAN10, PIGH, HNRNPA0, GTPBP10, IP6K1, ALAS1, SIL1, ZCCHC7, DCAF12, FSD1, KAZALD1, ZNF821, PRR29, CNBP, INTS11, DYNC1H1, PCMTD2, ZNF652, PEX1, CISD2, METTL23, POTEA, ZFP14, SPAG8, IFT70A, CAVIN4, MAPKAP1, UXS1, CNST, RSL1D1, SLC39A10, CFAP206, EML4, MIF, MNT, TRIM61, CATSPERD, ARSB, SF3B2, KEAP1, KANSL1L, ZBED11, TMEM170A, MAGED2, PRPF39, DGCR2, PACSIN1, NFXL1, ANP32E, PARN, FNTA, ANAPC7, WBP4, ZBTB17, ZC3H15, MAP2K7, KLF5, CDK11B, AIP, RIOK2, MIB1, DPYSL2, MEPCE, POLRMT, UGGT2, UBE2K, MYCBP2, FLYWCH2, SCO2, UBE2V1, CCDC150, SHMT2, TTLL5, SPDL1, GNPTAB, CCSER2, YEATS4, USP21, SEC14L1, SLC2A11, LIN7B, ZFR, ATG16L1, SPPL3, MKNK2, PPA1, AASDHPPT, ARHGEF18, TWF2, CTXN1, PRIM1, PAM16, ELP6, HILPDA, LRRC27
